Paper: PMC7593747
Gene lists read by software from the paper's tables and supplementary files (Rummagene). Names were converted to human gene symbols, whatever the organism studied; row order is not kept.

Column: MI2020-5270508.nxml--Gene
Caption: thermal cycler. Genes were amplified using the following primer pairs (Sangon Biotech, Shanghai, China) (**Table 1**)  The primer sequences used in this studyForward primer (5′-3′)CCL2CCL4CCL7TLR4TLR2Cox2TNF-αIL-6IL-2β-Actin
Genes (7): CCL2, IL2, CCL7, TLR4, CCL4, IL6, TLR2
